Paper: PMC6443034
Gene lists read by software from the paper's tables and supplementary files (Rummagene). Names were converted to human gene symbols, whatever the organism studied; row order is not kept.

Column: v1.xml-Table_1-Pathway
Genes (5): IRGM, LRRK2, MTMR3, ULK1, XBP1
